Source: Rummagene, which extracts columns of genes from supplementary tables. Genes are given as human symbols even where the study used another organism, and not in the table's order.

Genes (6): RPLP0, ACTB, HPRT1, GAPDH, ABL1, TBP
Column: genes-15-00151.nxml-Table_2-Gene_Symbol

Genes (5): ACTB, RPLP0, TBP, GAPDH, HPRT1
Column: genes-15-00151.nxml-Table_4-Gene

Paper: PMC10887733
